Paper: PMC10588170
Gene lists read by software from the paper's tables and supplementary files (Rummagene). Names were converted to human gene symbols, whatever the organism studied; row order is not kept.

Column: 13058_2023_1707_MOESM9_ESM.xlsx-data_long_table_MFS-Kinase_Name; 13058_2023_1707_MOESM9_ESM.xlsx-data_long_table_KS-Kinase_Name
Caption: model analysis. The raw data used for the analysis are provided in Additional file **9**  Additional file 9. The raw data used for the analysis
Genes (74): ALK, ARAF, ATR, BLK, BRAF, BTK, CDK10, CDK14, CDK15, CDK2, CDK3, CDK4, CDK5, CDK6, CDK7, CDK9, CDKL1, CDKL2, CDKL5, CHEK1, CHEK2, COQ8A, CSK, DAPK2, DCLK1, DDR1, EGFR, ERBB2, ERBB3, ERBB4, FGFR1, FGFR4, FLT1, FLT3, FLT4, FRK, HCK, IGF1R, INSRR, ITK, JAK2, JAK3, KDR, LTK, MAPK1, MAPK10, MAPK14, MAPK15, MAPK3, MAPK7, MAPK8, MAPK9, MAPKAPK3, MATK, NTRK1, NTRK2, NTRK3, PAK1, PRKG1, PRKG2, PRKX, PTK2, PTK2B, RAF1, ROCK2, RPS6KA4, RPS6KL1, RYK, SGK1, SGK2, TEC, TEX14, YES1, ZAP70
